Paper: PMC11470244
Gene lists read by software from the paper's tables and supplementary files (Rummagene). Names were converted to human gene symbols, whatever the organism studied; row order is not kept.

Column: main.nxml-Table_1-Gene_Alterations
Genes (30): ALK, APC, ASTN1, BRAF, BRCA1, BRCA2, BRINP3, CNTNAP2, CSMD3, CTNNB1, EGFR, ERBB2, FBXL7, GRIN2B, KIT, KRAS, LRFN5, LRRTM4, MET, MYH7, PIK3CA, RET, ROBO2, ROS1, SLITRK1, SV2A, TNR, TP53, TRPS1, ZNF521

Column: mmc1.docx-0-Unnamed_0
Genes (11): ALK, APC, BRAF, CTNNB1, EGFR, KRAS, LRRC7, NRAS, PDGFRA, SLITRK1, TP53

Column: mmc1.docx-1-Gene
Genes (16): ALK, APC, BRAF, BRCA2, CTNNB1, CTNND2, EGFR, ERBB2, KIT, KRAS, MET, NRAS, PDGFRA, PIK3CA, STK11, TP53
